Source: Rummagene, which extracts columns of genes from supplementary tables. Genes are given as human symbols even where the study used another organism, and not in the table's order.

Genes (195): SCML4, CD3G, POU2AF1, UGT2B10, SUSD3, CD79A, GZMA, TRIM69, DISP2, CD96, ZNF780A, SLC9A9, ITGA6, APOBEC3D, ZNF467, ERN1, TCF7, STAT4, KLRF1, PROSER2, PYHIN1, APOBEC3G, GIMAP1, FYN, CCL17, ADA, CTLA4, NKD2, REC8, FOXRED2, ZNF77, LAX1, PRDM1, SH2D3A, NCR3, FCRL6, CD3E, IRF4, STEAP4, LAMP5, SLN, JCHAIN, GNLY, CD247, PTPRCAP, TNFRSF17, PSMB9, STAMBPL1, EMID1, CX3CR1, GATA3, SKAP1, CST7, TBX21, CTSW, TSPAN32, RNF138, ITK, TPSD1, BCL11B, XCL1, SLAMF1, STOM, UBASH3A, CD8A, HOXB9, GBP5, CLEC10A, COLEC11, SRR, RALGPS2, FCRL2, NLRC3, ZNF486, CPT1A, MAP4K1, KLRB1, GFI1, SPIB, PNOC, TNFSF10, DEPTOR, PRKCQ, FCER1A, SLC40A1, RDH16, BTN3A1, CHST2, CCL5, ZNF792, PIM2, HSD11B1, PLA2G4C, CYSLTR1, IL18R1, DGKE, ZNF852, WNT10B, IFNG, CP, GPR171, PRKCH, DYNLRB2, FBXL16, RGL1, SNX22, IL2RB, KLRD1, CASP1, SV2B, TCL1A, SIRPG, IL7, TRAT1, CAMK4, GIMAP6, EFHB, ZNF831, KLRG1, JAKMIP1, CD40LG, CD7, PROM1, SUV39H1, FAM177B, MAL, FGFBP2, MS4A1, TMEM150C, SH2D2A, NECAP1, SPOCK2, SIDT1, GPR18, EDNRB, CTRL, CTSE, THEMIS, IL7R, F13A1, SPACDR, ICOS, PVRIG, BTN3A2, WNT10A, HAS2, AGER, PACSIN1, LCK, ZNF570, NKG7, RASGRP1, RAB11FIP4, EOMES, SH2D1A, SH2D1B, KLRC4, FCMR, GIMAP7, GZMH, FCRLA, FAAH2, P2RY10, ASB9, STYK1, NELL2, MSI2, BDH1, PRCP, DERL3, GIMAP5, FCRL3, APOL3, GBP4, FASLG, CASP4, CLEC4G, PARP8, TEF, SMPD3, PRF1, GIMAP8, CD5, ZAP70, IL12RB2, CD8B, RHOH, FCRL5, APOA1, HLA-G, GZMK, ZNF276, CCDC88C, TIGIT, CXCR3
Column: DataSheet2.XLSX-2D_All_pink_module_genes-Unnamed_0
Caption: Click here for additional data file

Genes (9): ITGAL, FPR2, CD300A, PTPRC, CYBB, LILRB2, MCEMP1, CD53, SYK
Column: DataSheet4.XLSX-Summary-Unnamed_1
Caption: Click here for additional data file

Genes (443): CCL8, C1QC, AIF1, TYROBP, VSIG4, GNLY, ADAMTS14, NUSAP1, IL10RA, SCARB1, GAD1, FERMT3, COL5A3, PTGER3, SPI1, BCL11B, HMMR, PTPRC, PIK3CG, MME, RASGRP3, PDGFD, CD68, PLTP, DCANP1, AMPD3, LCP2, UCP2, RAC2, CD8A, XAF1, PPBP, CEP55, C3, ITGB7, MYCN, C1QB, TOR4A, IL7R, GBP5, APOC1, CXCL1, SNAP91, LSP1, SLC4A8, CD300LF, ALOX5, LILRB2, PSTPIP1, SIRPG, CELSR1, CMTM2, ARRB2, FGR, SOST, C2, KNL1, HTRA4, NKG7, OR51E2, WDFY4, COTL1, TLR1, ACKR4, ADA, CCR5, FCRL3, OASL, BCL2A1, STK10, CD52, SNCA, GRN, KCNJ5, PLA2G7, ITGB2, CMTM7, DHRS9, P2RY13, CST6, PTAFR, FBP1, HSPB7, VAMP8, NLRC4, TNNI2, CD209, CSF1R, SERPINA3, CASQ2, IFI44, IL2RG, GPR18, TREM2, GPIHBP1, CTSD, SKAP1, APOE, HSD11B1, PLA2G2A, LRCH2, REEP1, TREM1, CD84, JAML, ACTA1, DLX5, KIT, PLCB2, ASPM, RUNX2, HSH2D, PNPLA7, CD36, SELPLG, NCF2, NFIL3, MYBL1, MYO1F, TMEM176A, KIAA1549L, CNTN3, TNFSF13B, HLA-DMB, P2RX7, IRF8, MMP1, PLEK, CD80, MAFB, KCNE3, LY86, DES, DLGAP5, CDCA8, CXCR1, DEPDC7, MS4A1, CXCR6, KLRG1, KLRB1, CD40LG, ERBB4, FPR3, FAM20A, NOX4, RGS18, CD180, SLC15A3, CCL5, PPARG, JCHAIN, IL1B, NRXN3, MAP4K1, CYBA, RPS6KA1, MS4A7, OAS1, FPR2, PTPN22, GZMH, ARHGAP30, LAPTM5, FRK, ACKR1, INPP5D, MMP9, CD48, DPP4, CCNB2, CXCL14, VNN1, CD300A, IGFBP1, EVI2B, MS4A14, TBX21, ARHGAP4, CD8B, IRAG2, NME8, RRM2, CIITA, HDC, TMEM176B, PTPRJ, NR1H3, ADAM8, SNAP25, ATP6V0D2, SMPD3, MT1A, ARRB1, CTSB, FOLR2, PAK3, GADD45G, ADCYAP1, DAPP1, FYB1, RASGRP1, TLR7, GZMB, DEF6, DOCK8, TIAM1, ABCA7, IBSP, GZMK, C1QA, PLPP4, MGST1, THEMIS, PTPRCAP, CENPF, SLAMF7, AOX1, AOAH, COL1A1, BMF, NEGR1, CEBPA, PROK2, TNFRSF11A, TNFRSF17, IGSF6, AQP9, HLA-DRB1, CCR1, MYL2, ARHGAP25, HCST, FGD3, ITGAX, CXCL9, KYNU, BDNF, RASAL3, CD300C, CNTN4, CD14, PLCB4, CLDN23, CHIT1, PLXNC1, SASH3, IRF4, ADAMTS8, CDCA5, MS4A4A, MX2, RASSF4, CYP2S1, CCL13, CXCL3, MS4A2, RASSF2, PNOC, S1PR4, AMPH, RAB37, DOK2, IL21R, CLEC4A, CSF3, VAV1, NCKAP1L, FZD3, GATA3, POU2AF1, FGD2, VNN2, CCL18, CPA3, KCNJ2, TACC3, GZMA, APOC2, CD163, KMO, PLA2G15, CDCA7, ADAP2, EGR2, CD33, LEFTY2, RNASE6, SHC4, ANPEP, CYTIP, CARD9, PARVG, APOD, NUP210, CD247, STAB1, LYN, MKI67, LILRB1, BST2, ADORA3, CYBB, MMP12, TNF, LAMP3, MS4A6A, SEMA5B, CAPG, BTK, APLNR, ITGAM, OSCAR, LILRA2, OAS3, SPC25, ITK, HAVCR2, DCSTAMP, TM4SF19, MARCO, SIGLEC1, PYCARD, LAT2, HLA-DOA, ARHGAP45, PTPN6, CHRDL1, GPR65, VIPR2, LPL, SLC2A4, APBB1IP, TRIM14, CTSC, IFI30, TNFRSF21, CDCA2, CLDN11, HIVEP3, MMP7, FASLG, MT1X, CD3G, MCEMP1, BUB1, EOMES, CA2, CD2, CD28, CHI3L1, CD6, DOK3, SELL, RUNX3, COL10A1, LTB, GNG12, HLA-DPB1, DISC1, CXCL10, CASP1, PPP2R2B, BLNK, PTGFR, CXCL5, PRKCQ, PLN, CD72, MYOZ1, CYSLTR1, TNFRSF25, OAS2, HLA-DQB2, CR1, SLCO2B1, CD53, NFE2, TRAT1, MMP13, CXCR3, HCLS1, NFAM1, BIN2, TPH1, MATK, ARHGAP9, PDGFB, KCNQ1, HMOX1, LCK, GMFG, LST1, S100A9, CTSS, CYTH4, ACP5, ITGAL, IL4I1, ACAP1, NLRP12, SYK, CD83, SIRPA, HK3, SCGB3A2, SCIN, NRROS, HOMER2, VAV3, TDO2, DOCK2, LILRA4, WNT11, SSTR1, IL2RB, HSPB3, E2F2, SLA, LAIR1, SERPINA1, CD5, HBD, ADM, CORO1A, FCN1, CFP, SPP1, IRF7, HCK, CCR7, CXCR2, MAN2B1, CTSG, PF4, SLC11A1, PMAIP1, ITGAD, HRC, LCP1, CSF3R, MNDA, CST7
Column: DataSheet4.XLSX-PPI_network_members_ranked-Gene_symbol; DataSheet4.XLSX-PPI_network_members_ranked-shared_name
Caption: Click here for additional data file

Genes (299): OASL, TLR7, MYO1F, PDGFB, GNLY, KNL1, MAN2B1, PAK3, AOX1, CD8B, TREM2, LAIR1, MKI67, KMO, GBP5, IRF8, AOAH, IGFBP1, SERPINA1, CDCA7, COL10A1, FAM20A, MS4A2, DOCK2, CXCL5, SIRPG, CD5, KCNE3, PNPLA7, FGD2, CCR7, CFP, CNTN4, PYCARD, HLA-DQB2, APLNR, BLNK, PNOC, S100A8, C1QA, RASGRP3, CYBA, CDC20, VSIG4, ARRB1, CD8A, SPP1, ARHGAP30, RPS6KA1, SNAP25, PF4, CCL5, FGR, LAPTM5, NLRC4, MATK, SELL, NDC80, ACTA1, XAF1, PLN, ITGAD, TACC3, PLA2G7, LY86, MAFB, COL5A3, ASPM, MCEMP1, P2RY13, GATA3, RAC2, CEBPA, HMMR, SPI1, MS4A6A, FCN1, SHC4, BST2, HCK, ITGB7, PTGFR, ITGAX, MX2, GPIHBP1, SNAP91, RRM2, C1QB, ITK, CDCA8, APOC1, SYK, FRK, RASSF2, MNDA, PLTP, CD52, NRXN3, IFI44, VAV1, MT1A, CXCL10, FYB1, SIRPA, NUSAP1, NKG7, FGD3, DOCK8, PIK3CG, PARVG, CTSG, HLA-DPB1, LSP1, CHI3L1, LCP1, VNN1, ARHGAP9, CD53, TLR1, PTPRC, SEMA5B, GPR18, CXCR3, DAPP1, CLDN23, RASGRP1, TOR4A, ITGAM, MMP1, CXCR2, CCL18, ADAP2, CASP1, CSF1R, ADM, GZMB, CIITA, CD28, LAT2, GZMA, TNFRSF11A, SPC25, PRKCQ, NEGR1, CHIT1, MGST1, OAS1, KCNJ5, PTPN22, IFI30, HLA-DRB1, NCF2, IL2RG, SSTR1, CDK1, CYTH4, GMFG, CD48, PTPN6, SLA, FZD3, EVI2B, E2F2, BUB1, MME, ARHGAP4, MAD2L1, CD3G, WNT11, NLRP12, VAV3, C3, LYN, PROK2, HLA-DMB, NCKAP1L, CXCL9, ARHGAP25, APBB1IP, SLC2A4, CTSS, REEP1, FOLR2, IRAG2, HCLS1, ADAMTS8, TRIM14, JCHAIN, KLRG1, BDNF, S100A9, MS4A7, CDCA5, DOK2, PTPRJ, SH2D2A, BTK, CD80, GPR65, TNNI2, GNG12, CD247, CR1, NOX4, DES, APOE, MYBL1, ARRB2, CCR5, IL1B, PLPP4, MAP4K1, TIAM1, TNF, NR1H3, CCL8, IGSF6, SKAP1, MMP13, CDCA2, NFAM1, INPP5D, FPR3, ITGB2, CCR1, CENPF, CSF3R, PPBP, MMP9, VNN2, HIVEP3, IL7R, CCNB2, CHRDL1, APOC2, LCK, RUNX3, CD72, ARHGAP45, CD2, CXCL1, ADAMTS14, CD300A, CEP55, CD163, ADORA3, S1PR4, GZMK, NFE2, FBP1, ERBB4, TMEM176A, OSCAR, HSD11B1, RAB37, TNFSF13B, CXCL3, CD14, PLEK, OAS2, KCNJ2, CYSLTR1, LPL, PTGER3, ITGAL, FPR2, IRF4, CXCR1, LILRB2, LTB, CD40LG, DHRS9, TYROBP, PTAFR, TDO2, IRF7, CTSC, C1QC, PLCB4, PMAIP1, SNCA, PDGFD, C2, BMF, ADAM8, IL4I1, CXCR6, FERMT3, LEFTY2, ADCYAP1, CYBB, CD300LF, GAD1, CD33, HRC, MARCO, CD36, AMPH, VAMP8
Column: DataSheet4.XLSX-Interaction_data-node1
Caption: Click here for additional data file

Genes (292): CEP55, SMPD3, RASGRP1, VNN1, PROK2, CD163, TNF, ITGB2, SIRPA, NOX4, S1PR4, PAK3, PNOC, GADD45G, ITGAD, CD2, RAC2, LCK, APOC2, CD53, MT1X, CD80, TBX21, MX2, SCGB3A2, RAB37, CD14, CTSD, CTSC, MMP7, SIRPG, CCL13, RNASE6, KLRB1, GPR65, PTAFR, CDCA2, CDCA7, SNCA, RASSF4, OAS3, PLCB4, FYB1, GZMH, WNT11, LAT2, CXCL1, PLCB2, LYN, NKG7, TACC3, MMP13, PPBP, HLA-DMB, ARHGAP45, C1QC, TRIM14, S100A8, DPP4, EVI2B, TMEM176B, CHIT1, CXCR3, GZMA, CFP, FERMT3, COL1A1, ACAP1, MYL2, MS4A7, ADAMTS14, PIK3CG, SLC11A1, HLA-DOA, CDK1, APBB1IP, CEBPA, PDGFB, CXCR2, CD247, C3, FASLG, VAV1, NDC80, C1QB, BLNK, COL5A3, TNFSF13B, SCIN, SNAP25, AOX1, BUB1, PPP2R2B, CHRDL1, OAS1, HCLS1, RUNX2, SPC25, ITGAL, CYP2S1, HK3, IRF7, TREM2, GNLY, CXCL3, GPR18, SPI1, CNTN3, CXCR1, CD3G, TDO2, TIAM1, MMP9, KCNJ2, PTPRC, HCST, PTGFR, SLC2A4, TRAT1, OASL, CYBB, ARRB2, ARRB1, CLDN11, LILRB2, ITGAX, CYTIP, ADAMTS8, PRR11, KLRG1, CD36, IGSF6, IL1B, RRM2, IL10RA, OAS2, PPARG, SKAP1, ADAM8, IGFBP1, IL21R, MNDA, ADM, TOR4A, CHI3L1, STK10, CYBA, EGR2, CD40LG, FPR2, IFI44, FOLR2, BST2, ABCA7, CDCA5, PLEK, PLTP, GZMB, CD180, CD52, HLA-DPB1, HBD, FGR, IL2RG, IL7R, TLR7, LEFTY2, CDC20, KNL1, VIPR2, GZMK, IL2RB, ITGAM, DAPP1, ACTA1, TREM1, CCR5, DOK2, APOE, PRKCQ, FRK, CORO1A, DLX5, HLA-DQB2, CXCL5, MMP1, SASH3, P2RY13, CTSB, PTPN22, VNN2, GNG12, CARD9, PLA2G7, CCR1, HCK, LTB, ITGB7, FCN1, SERPINA1, PTGER3, ASPM, CD209, SH2D2A, MKI67, CD28, CD8B, NCKAP1L, CTSG, LAPTM5, SYK, SPP1, DLGAP5, AMPH, MAN2B1, CD33, INPP5D, NCF2, CCL5, HLA-DRB1, BIN2, CYTH4, IRAG2, HMMR, PYCARD, SLA, CD8A, PTPRJ, PLA2G15, ADORA3, TPH1, SSTR1, MAD2L1, LRCH2, CD68, DEPDC7, FPR3, APOC1, IRF8, DES, NUP210, CCNB2, CCR7, KYNU, CD300A, NLRC4, CSF1R, HOMER2, DOCK2, MS4A2, CSF3, NFAM1, CENPF, CXCR6, VAMP8, LPL, IRF4, GAD1, GRN, HRC, KCNQ1, GBP5, KIT, CXCL10, CTSS, OR51E2, BCL2A1, TYROBP, IFI30, ITK, SELPLG, JAML, CNTN4, C2, CXCL9, LAIR1, VAV3, LCP2, LCP1, CDCA8, C1QA, PF4, AQP9, XAF1, SNAP91, PTPN6, MCEMP1, CD72, CD6, TNFRSF17, NEGR1, SHC4
Column: DataSheet4.XLSX-Interaction_data-node2
Caption: Click here for additional data file

Genes (40): CTSS, MCEMP1, SIRPA, SLC11A1, STK10, ITGAD, SELPLG, VAMP8, CSF1R, RAB37, TYROBP, HCLS1, PTPRJ, CD300A, LAPTM5, VAV3, SPI1, LAIR1, PLEK, CD80, FGR, DOCK2, CD33, CD40LG, CD36, CYTH4, LCP2, LILRB2, ITGB7, CD14, CD53, CYBB, SNAP25, ITGAL, CYBA, CD28, MMP9, ITGB2, PTAFR, C3
Column: DataSheet4.XLSX-Analysis_of_MAC-1_interactors-Unnamed_1; DataSheet4.XLSX-Analysis_of_MAC-1_interactors-Unnamed_7
Caption: Click here for additional data file

Genes (25): CYBA, STK10, CD80, ITGAD, LILRB2, CD33, PTAFR, SELPLG, ITGB7, MCEMP1, CD300A, CD53, SLC11A1, C3, LAIR1, SPI1, CYBB, MMP9, CD40LG, CD14, ITGAL, SNAP25, VAMP8, CD28, RAB37
Column: DataSheet4.XLSX-Analysis_of_MAC-1_interactors-Unnamed_13; DataSheet4.XLSX-Top_MAC-1_interactors-Unnamed_1
Caption: Click here for additional data file

Paper: PMC8936951 (part 2 of 2)
